Gene lists read by software from the paper's tables and supplementary files (Rummagene). Names were converted to human gene symbols, whatever the organism studied; row order is not kept.

Genes (18): RPL13A, B2M, CDKN1A, SPP1, HMBS, MMP13, COL1A1, XYLT2, TNFRSF11B, GAPDH, XYLT1, TP53, SOX9, YWHAZ, RUNX2, ACAN, BGLAP, COL2A1
Column: ijms-26-07363.nxml-Table_2-Gene

Paper: PMC12347940
